Source: Rummagene, which extracts columns of genes from supplementary tables. Genes are given as human symbols even where the study used another organism, and not in the table's order.

Genes (26): ARID3B, AURKA, CCAR1, CENPE, CKAP5, CPAP, DDIAS, EI24, FAM13A, FDFT1, GGNBP2, IWS1, KIF23, LINGO2, MAP3K7CL, MED15, MED21, MELK, PDIA6, RBBP8, SIPA1L1, SLC7A7, SMC6, SPECC1, USP10, ZC2HC1B
Column: Table_2.docx-0-Gene_Name
Caption: the genes according to adjusted P-value < 0.001. The gene set was exhibited in **Supplementary Table S2**  Click here for additional data file

Genes (6): AURKA, CENPE, CPAP, GAPDH, LINGO2, PDIA6
Column: Table_1.docx-0-Gene
Caption: Germany. Gene specific primers were designed by Primer Premier 5.0 Software (Premier Inc., Canada; **Supplementary Table S1**)  Click here for additional data file

Paper: PMC6667636
